Paper: PMC10268499
Source: Rummagene, which extracts columns of genes from supplementary tables. Genes are given as human symbols even where the study used another organism, and not in the table's order.

Column: 13062_2023_381_MOESM7_ESM.docx-2-Gene_symbol
Caption: Supplementary Material 7
Genes (10): CADM2, CYP11A1, DSG2, F11R, GDNF, GJA1, ODF1, PGK2, TJP1, VCAM1
